Paper: PMC13784364
Source: Rummagene, which extracts columns of genes from supplementary tables. Genes are given as human symbols even where the study used another organism, and not in the table's order.

Column: v1.xml-Table_1-Receptor_in_PECs
Genes (6): AXL DPP4 ITGAV ITGB1 P4HB TNFRSF12A
